Paper: PMC9709214
Gene lists read by software from the paper's tables and supplementary files (Rummagene). Names were converted to human gene symbols, whatever the organism studied; row order is not kept.

Column: DataSheet_2.xlsx-S2_prognostic_genes-Table_S2_List_of_460_prognostic_significant_genes_used_for_classification; DataSheet_2.xlsx-S6_HER2_and_metagene_corr-Table_S6_Correlation_of_HER2_and_prognostic_relevant_metabolism-related_genes
Caption: 1A , and the clinical characteristics of patients from different cohorts are listed in **Table S1**  Click here for additional data file
Genes (459): AASS, ABCA1, ABCA6, ABCA8, ABCB7, ABHD10, ABHD14B, ABHD4, ABHD8, ABO, ACAD8, ACAD9, ACADS, ACADSB, ACE2, ACO1, ACOT9, ACOX3, ACSS1, ACYP1, ADCY4, ADCY5, ADCY9, AGL, AGMAT, AGPAT1, AGPAT3, AGPAT4, AGPAT5, AHCYL2, AK1, AK2, AKR1A1, AKR1B1, ALAS1, ALDH18A1, ALDH1A3, ALDH1L2, ALDH2, ALDH3A2, ALDH5A1, ALDH9A1, ALG2, ALG6, ALG9, AMT, AOC3, APEH, AQP1, AQP11, ATP13A1, ATP1A2, ATP2B4, ATP5F1A, ATP5F1B, ATP5MC1, ATP5MC3, ATP5PB, ATP5PD, ATP5PF, ATP5PO, ATP6V0A2, ATP6V1E1, ATP6V1E2, ATP6V1G2, ATP8A1, ATP8B2, AUH, B3GALNT1, BCHE, BLVRA, BST1, CA8, CACNA1C, CACNA1E, CACNA1H, CACNA2D3, CACNB3, CATSPER1, CATSPERB, CBR4, CDA, CDO1, CH25H, CHDH, CHPT1, CHRNA10, CHST1, CHST10, CHST14, CHST3, CHST6, CHST7, CHSY3, CKB, CLCN2, CLIC4, CLYBL, CNDP2, COQ2, COQ3, COQ7, COQ9, COX10, COX15, COX4I1, COX5A, COX7A1, COX7B, COX8A, COXFA4L2, CPT1C, CPT2, CRLS1, CSGALNACT1, CYB5A, CYB5B, CYB5R3, CYBRD1, CYC1, CYCS, CYP1B1, CYP2R1, CYP2U1, CYP4F12, CYP4V2, CYP4X1, D2HGDH, DCK, DDAH2, DECR1, DEGS1, DEGS2, DGAT2, DGKQ, DHFR, DHODH, DHRS1, DHRS13, DHRS3, DHRS7, DHRS7B, DIO2, DOLPP1, DPM3, DPYSL2, DPYSL3, DSE, EBPL, ECHS1, ELOVL4, ENPP5, ENTPD1, ENTPD6, EPHX2, ESD, ETFDH, ETNK2, EXT1, FAAH, FAAH2, FAH, FCSK, FDX1, FH, FHIT, FMO2, FOLR2, FOXRED1, FOXRED2, FUCA1, FUT2, FXN, GAD1, GAL3ST4, GALM, GART, GCAT, GCDH, GCH1, GCNT1, GFPT2, GGT5, GLA, GLOD4, GLOD5, GLRB, GLS2, GLT8D2, GLYCTK, GNE, GNPDA2, GNPNAT1, GNS, GOT1, GOT2, GPD1L, GPHN, GPT, GPX1, GPX3, GPX7, GRHPR, GSR, GSS, GSTK1, GSTM3, GSTM4, GSTO2, GSTP1, GSTZ1, GUCY1A1, GUCY1B1, GYG1, GYS1, HACL1, HACL2, HADH, HCCS, HIBCH, HMGCL, HS3ST1, HSD11B2, HSD3B7, IDH2, IDH3A, IDH3B, IDS, IMPA1, IMPDH2, INMT, INPP4B, INPP5A, INPP5D, ITPA, ITPKA, IVD, KCNA5, KCND2, KCNE3, KCNE4, KCNJ16, KCNJ8, KCNMA1, KCNMB1, KCNMB4, KCNQ1, KCNS3, KCTD10, KCTD11, KCTD12, KCTD15, KCTD20, KCTD5, KCTD6, KHK, KL, LIAS, LPL, LTC4S, LYG1, MAN1A1, MAN1C1, MAN2A1, MAN2A2, MANBAL, MANEA, MANEAL, MAOB, MCAT, MCCC1, MCEE, MCOLN2, MDH1, ME2, MFSD8, MGLL, MGST2, MGST3, MICAL2, MMAA, MMACHC, MOCS1, MOGAT2, MPST, MSRB3, MTHFD1, MTHFD2, MTHFD2L, MTHFR, NANS, NAT1, NAT14, NAT2, NDST1, NDUFA7, NDUFA8, NDUFA9, NDUFB8, NDUFS1, NDUFS3, NDUFS7, NIT1, NME4, NME7, NMNAT1, NMRAL1, NNMT, NOS3, NOX4, NPC1L1, NT5E, NUDT11, NUDT18, NUDT6, ODC1, OXSM, P2RX2, P2RX4, PAICS, PAM, PANK2, PAOX, PAPSS2, PCYOX1, PDE12, PDE1A, PDE2A, PDE3A, PDE6D, PDE7B, PDE8B, PDE9A, PDHA1, PDSS1, PDXK, PFAS, PFKFB2, PGM1, PGM2, PGM2L1, PGM5, PI4K2A, PIGF, PIGG, PIGN, PIGP, PIGV, PIK3R2, PIK3R3, PIP5K1B, PKD2, PLA2G6, PLCH1, PLCL1, PLCXD1, PNPLA8, PNPO, POFUT3, PON3, PPOX, PRPS2, PTGES2, PTGIS, PTGS2, PYGL, QDPR, QPRT, RENBP, RPIA, RRM1, RRM2, RYR2, SCLY, SCN2A, SCN4B, SCN9A, SDHA, SDHB, SDHD, SFXN1, SFXN2, SFXN4, SI, SLC11A2, SLC12A4, SLC12A9, SLC15A4, SLC16A2, SLC16A4, SLC1A4, SLC1A7, SLC20A2, SLC22A15, SLC22A17, SLC22A5, SLC24A1, SLC24A3, SLC25A15, SLC25A17, SLC25A22, SLC25A28, SLC25A35, SLC25A5, SLC27A2, SLC29A1, SLC2A3, SLC30A7, SLC33A2, SLC35A3, SLC35A4, SLC35D2, SLC37A1, SLC38A1, SLC38A2, SLC39A10, SLC39A9, SLC43A3, SLC5A6, SLC61A1, SLC6A12, SLC6A8, SLCO2A1, SLCO3A1, SLCO4A1, SMPD3, SOD3, SORD, SQLE, SRR, ST3GAL1, ST3GAL4, ST6GALNAC6, STARD5, STARD7, STARD8, SUCLG1, SUCLG2, SULF1, SULF2, SV2A, TAP1, TAP2, TGDS, THNSL1, TMLHE, TPK1, TPMT, TRPC1, TRPV2, TST, TYMS, TYRP1, UGCG, UPRT, UQCRC1, UST, VDAC3, VKORC1

Column: DataSheet_2.xlsx-S5_mutation_count_and_rate-Table_S5_Comparison_of_somatic_mutations_of_cancer_driver_genes_in_metaclusters
Caption: 1A , and the clinical characteristics of patients from different cohorts are listed in **Table S1**  Click here for additional data file
Genes (24): APC, ARID1A, ARID2, BCOR, CASP8, CDH1, CDKN2A, CNBD1, CTNNB1, DMD, ERBB2, ERBB4, FBXW7, KRAS, MUC6, PIK3CA, PTEN, RASA1, RHOA, RNF43, SMAD2, SMAD4, TENT5D, TP53

Column: DataSheet_2.xlsx-S8_subclass_marker-Column1
Caption: 1A , and the clinical characteristics of patients from different cohorts are listed in **Table S1**  Click here for additional data file
Genes (120): ABCC2, ACTG2, ADH1B, ADH1C, AKR1B10, ALDOB, ANGPTL1, ANPEP, ANXA10, APOD, ARID3A, C7, CASQ2, CDCA2, CDCA7, CDCP1, CDKN2A, CENPH, CENPK, CHP2, CHRDL2, CHST13, CKS2, CNN1, COL9A3, CPS1, CST1, CXCL1, CXCL10, CXCL11, CXCL9, DACT2, DES, DKK1, DLX3, E2F7, EZH2, FAM3D, FGA, FGB, FHL1, FLNC, GARIN5A, GKN1, GKN2, GLDC, GNG4, GTSF1, GZMB, HK2, HMGCS2, HMMR, HOXC13, HPN, HSPB6, HSPB7, HSPB8, IFNG, KRT20, LIPF, LMNB1, LMOD1, MAGEA6, MFAP4, MGP, MMP12, MND1, MRGPRF, MSMB, MUC17, MUC5AC, MUCL3, MYB, MYH11, MYL9, NOTUM, OGDHL, OLFM4, OTC, PBK, PCSK1N, PDLIM3, PGC, PIGR, PMAIP1, PON3, PRAME, PSAT1, PSCA, QPRT, RBP4, RBPMS2, REG4, RGMA, RRM2, SALL4, SCRG1, SFRP1, SFRP2, SI, SLC26A3, SLC28A2, SLC29A4, SLCO4A1, SMOC2, TAP1, TCEAL2, TF, TFF1, TFF2, THBS4, TKTL1, TM4SF20, TM4SF4, TNFRSF11B, TYMS, UHRF1, VIP, VSNL1, WARS1

Column: DataSheet_2.xlsx-S9_boruta_DEGs-Table_S9_List_of_Boruta_selected_DEGs
Caption: 1A , and the clinical characteristics of patients from different cohorts are listed in **Table S1**  Click here for additional data file
Genes (2233): A4GALT, AADAC, AADAT, AASS, ABCA1, ABCA3, ABCA6, ABCA9, ABCB1, ABCC2, ABCC3, ABCD1, ABCG2, ABCG5, ABCG8, ABHD11, ABI3BP, ABLIM3, ACADS, ACAT2, ACE2, ACMSD, ACOT11, ACOX2, ACTA2, ACTC1, ACTG2, ACTL8, ACTN1, ACVRL1, ACY3, ADAM23, ADAM28, ADAMTS1, ADAMTS8, ADAMTS9, ADAMTSL2, ADAMTSL3, ADAMTSL4, ADCY4, ADCY5, ADCYAP1, ADH1B, ADH1C, ADH4, ADH6, ADHFE1, ADPRH, AEBP1, AGMAT, AGPAT2, AGPAT4, AGPAT5, AGR2, AGR3, AGT, AGTR1, AHCY, AHNAK, AHSG, AIF1, AIM2, AKAP12, AKR1B10, AKR1C3, AKR7A3, ALDH1A1, ALDH1A3, ALDH1B1, ALDH3A1, ALDOB, ALDOC, ALOX5AP, ALPK2, ALPL, ALPP, AMPD1, AMPH, AMT, ANG, ANGPT1, ANGPTL1, ANGPTL2, ANGPTL7, ANKDD1A, ANKRD29, ANKRD35, ANKRD50, ANKRD6, ANKS4B, ANPEP, ANTXR1, ANTXR2, ANXA1, ANXA10, ANXA13, ANXA4, ANXA6, ANXA9, AOAH, AOC3, AOX1, AP1G2, AP1M2, AP1S1, AP1S2, APCDD1, APCDD1L, APOBEC1, APOBEC3B, APOD, APOLD1, AQP1, AQP5, ARHGAP10, ARHGAP11A, ARHGAP20, ARHGAP30, ARHGAP9, ARHGEF10, ARHGEF15, ARHGEF16, ARHGEF19, ARHGEF5, ARHGEF6, ARID3A, ARID5B, ARK2C, ARL14, ARL4D, ARL6IP1, ARMC9, ARMCX1, ARMCX2, ARMCX4, ARNT2, ASB5, ASCL2, ASF1B, ASGR1, ASL, ASPHD1, ASPM, ATAD3A, ATP10B, ATP1A2, ATP1B1, ATP1B2, ATP2A3, ATP2B4, ATP2C2, ATP4A, ATP6V1B1, ATP6V1G2, ATP8B2, ATP8B4, AURKA, AURKB, AUTS2, AXL, AZGP1, B3GNT3, B3GNT6, B3GNT8, B4GALNT4, BACE2, BAIAP2L1, BAIAP2L2, BAK1, BARX1, BASP1, BATF2, BCAS1, BCAT1, BCHE, BCL11B, BCL6, BEX1, BEX2, BEX4, BEX5, BGN, BIK, BIRC3, BIRC5, BLM, BLVRA, BMP2, BNC2, BOC, BRI3BP, BRSK1, BST1, BTG2, BTK, BTN3A3, BTNL3, BTNL8, BUB1, BUB1B, BZW2, C1QA, C1QB, C1QBP, C1QC, C1QTNF1, C1QTNF3, C1QTNF4, C1QTNF7, C1RL, C1S, C2, C3, C3AR1, C4BPA, C4BPB, C5AR1, C7, C8G, CA11, CA2, CA9, CAB39L, CACNA1C, CACNA1H, CACNA2D2, CACNA2D3, CACNB2, CADM1, CADM3, CADPS, CALCOCO1, CALCRL, CALD1, CAMK1, CAP2, CAPN13, CAPN5, CAPN9, CAPS, CASP5, CASQ2, CAV1, CAV2, CBLC, CBR3, CBX6, CBX7, CC2D2A, CCDC102A, CCDC136, CCDC146, CCDC24, CCDC3, CCDC69, CCDC80, CCDC89, CCDC92, CCKBR, CCL11, CCL2, CCL20, CCL21, CCL23, CCL25, CCL28, CCL5, CCL8, CCNA2, CCNB2, CCND2, CCNF, CCNG1, CCNO, CCR4, CD14, CD163, CD2, CD24, CD247, CD248, CD28, CD2AP, CD33, CD37, CD4, CD48, CD52, CD53, CD69, CD74, CD84, CD8A, CD93, CD96, CD99L2, CDA, CDC20, CDC25A, CDC25C, CDC42EP3, CDC42EP5, CDC6, CDCA2, CDCA3, CDCA5, CDCA7, CDCA8, CDCP1, CDH1, CDH11, CDH19, CDH3, CDH5, CDKN2A, CDO1, CDS1, CDX1, CDX2, CEACAM1, CEACAM5, CEACAM7, CEBPD, CENPA, CENPF, CENPH, CENPK, CENPM, CEP55, CEP72, CES2, CFB, CFD, CFH, CFL2, CFTR, CGN, CHAF1B, CHDH, CHGA, CHGB, CHL1, CHMP4C, CHN1, CHODL, CHP2, CHRD, CHRDL2, CHST1, CHST10, CHST13, CHST4, CHST5, CHST7, CHSY3, CHTF18, CHURC1, CIB2, CIITA, CILP, CIRBP, CITED2, CITED4, CKAP2, CKAP2L, CKB, CKMT2, CKS2, CLCA1, CLCN2, CLCN4, CLDN11, CLDN15, CLDN18, CLDN23, CLDN3, CLDN5, CLDN7, CLEC10A, CLEC11A, CLEC14A, CLEC1A, CLEC2B, CLIC2, CLIC4, CLIC6, CLIP3, CLIP4, CLRN3, CMBL, CMKLR1, CMTM8, CMYA5, CNFN, CNKSR1, CNN1, CNN3, CNNM4, CNR1, CNTNAP1, CNTNAP2, COL10A1, COL12A1, COL14A1, COL15A1, COL16A1, COL17A1, COL1A1, COL1A2, COL3A1, COL4A1, COL4A2, COL4A3, COL4A4, COL4A5, COL4A6, COL5A1, COL5A2, COL6A1, COL6A2, COL6A3, COL7A1, COL8A1, COL8A2, COL9A2, COL9A3, COMTD1, COPZ2, CORIN, COX7A1, CPE, CPNE1, CPNE8, CPS1, CPXM1, CPXM2, CR2, CRABP1, CRABP2, CRB3, CREB3L1, CRIM1, CRIP1, CRIP2, CRISPLD1, CRISPLD2, CROT, CRTAC1, CRTAP, CRY2, CRYAB, CRYL1, CSDC2, CSF1R, CSF2RA, CSGALNACT1, CSGALNACT2, CSPG4, CSRP1, CSRP2, CST1, CST2, CST7, CTHRC1, CTSE, CTSF, CTSG, CTSK, CTSO, CXADR, CXCL1, CXCL10, CXCL11, CXCL12, CXCL13, CXCL14, CXCL17, CXCL2, CXCL9, CXCR4, CXXC4, CYBRD1, CYFIP2, CYGB, CYLD, CYP1B1, CYP27A1, CYP27B1, CYP2C18, CYP2C9, CYP2J2, CYP2S1, CYP39A1, CYP3A4, CYP3A5, CYP4F11, CYP4F12, CYP4F2, CYSLTR1, CYTL1, CYYR1, DAAM1, DAAM2, DAB2, DACT1, DACT2, DACT3, DAGLA, DAPK2, DARS2, DBI, DBNDD1, DCBLD2, DCHS1, DCLK1, DCLK2, DCN, DCXR, DDAH1, DDAH2, DDC, DDIT4L, DDX27, DDX60, DEFA5, DEFA6, DEFB1, DENND2A, DEPDC1, DEPDC1B, DES, DGAT1, DGKG, DHCR24, DHCR7, DHDH, DHRS2, DIO2, DIP2C, DIRAS3, DIXDC1, DKK1, DLC1, DLG2, DLG4, DLL3, DLX3, DMBT1, DMD, DMKN, DMPK, DNA2, DNAJB4, DNAJB5, DNAJC18, DNALI1, DNM2, DOC2A, DOCK10, DOCK11, DOCK2, DOK6, DPEP2, DPT, DPY19L2, DPYD, DPYSL2, DPYSL3, DQX1, DSC2, DSE, DSG2, DSN1, DSP, DSTN, DTNA, DTX1, DUOX2, DUOXA2, DUSP1, DUSP19, DUSP26, DUSP3, DYNC1I1, DYNC2H1, DYRK1B, DYSF, DZIP1, E2F2, E2F7, E2F8, EBF1, EBF3, EBI3, EBP, ECHDC2, ECM2, EDN3, EDNRA, EEF1A2, EFEMP2, EFHD1, EFNA1, EFNB3, EFS, EGR1, EGR2, EGR3, EHD2, EID1, EIF4E3, ELF3, ELK3, ELMO1, ELMO3, ELOVL4, ELOVL6, EMCN, EME1, EMID1, EMILIN1, EML1, EMP1, EMP3, ENG, ENO2, ENPP5, ENTPD1, ENTPD5, ENTPD6, EOMES, EPB41L3, EPB41L4B, EPDR1, EPHA1, EPHA2, EPHA3, EPHA4, EPHX2, EPM2A, EPM2AIP1, EPN3, EPS8L3, ERAP2, ERCC6L, ERMP1, ERN2, ESAM, ESPL1, ESPN, ESR1, ESRRA, ESRRG, ETNK2, ETS1, ETV4, EVC, EVI2B, EVL, EVPL, EXO1, EZH2, F10, F12, F13A1, F2R, F2RL2, F3, F5, FAAH, FABP2, FABP3, FABP4, FAM110B, FAM124B, FAM149A, FAM20A, FAM20C, FAM3D, FAM43B, FANCI, FAP, FAS, FASN, FAT3, FBLN1, FBLN5, FBN1, FBP1, FBP2, FBXL22, FBXL6, FBXL7, FBXO30, FBXO32, FCAMR, FCER1G, FCGR2B, FCHO2, FCN1, FEM1C, FER, FERMT2, FES, FEZ1, FGA, FGB, FGD5, FGF7, FGFBP1, FGFR4, FGL2, FHL1, FHL5, FHOD3, FIBIN, FILIP1, FILIP1L, FKBP14, FKBP4, FKBP5, FLI1, FLNA, FLNC, FLT3LG, FMNL3, FMO1, FMO2, FMO5, FNBP1, FNDC1, FNDC4, FNDC5, FOLR2, FOSB, FOXA1, FOXA2, FOXA3, FOXC2, FOXD2, FOXF1, FOXF2, FOXJ1, FOXM1, FOXQ1, FOXS1, FPR1, FPR3, FRAS1, FREM1, FREM2, FRK, FRMD6, FRZB, FSTL1, FSTL3, FTO, FURIN, FUT3, FUT6, FXYD6, FYCO1, FYN, FZD1, FZD4, FZD5, FZD7, GAB3, GABARAPL1, GABRR1, GADD45B, GAL3ST1, GALNT3, GALNT5, GALNT6, GAMT, GAP43, GARIN5A, GAS1, GAS6, GAST, GATA4, GATM, GBGT1, GBP2, GBP4, GCHFR, GCKR, GCNT1, GCNT3, GDF10, GDPD2, GDPD5, GEM, GFOD1, GFPT1, GFPT2, GFRA2, GFRA3, GGH, GGT5, GGT6, GHR, GIMAP1, GIMAP4, GIMAP7, GIMAP8, GINS1, GJA1, GJA4, GJB1, GJB2, GJC2, GKN1, GKN2, GLB1L, GLB1L2, GLDC, GLDN, GLI1, GLI2, GLI3, GLIPR1, GLOD5, GLRB, GLT8D2, GLTPD2, GLYCTK, GMFG, GMNN, GNA14, GNAI1, GNAO1, GNB4, GNG11, GNG2, GNG4, GNGT1, GNLY, GNPDA2, GOLT1A, GOT1, GP2, GPA33, GPBAR1, GPC3, GPC6, GPD1, GPIHBP1, GPNMB, GPR146, GPR160, GPR27, GPR34, GPR35, GPR37, GPR65, GPR68, GPR88, GPRC5A, GPRC5C, GPT, GPT2, GPX2, GPX3, GRAMD1C, GRB7, GREM1, GRHL2, GRINA, GRP, GRTP1, GSN, GSPT2, GSS, GSTM5, GSTO2, GTSE1, GTSF1, GUCA2B, GUCY2C, GYG1, GYG2, GYPC, GZMA, GZMB, GZMH, GZMK, GZMM, HAPLN1, HBEGF, HCFC1R1, HCFC2, HCLS1, HCST, HDGF, HDHD3, HEG1, HELLS, HES4, HES6, HEYL, HHEX, HHIP, HHLA2, HIC1, HIC2, HIGD1B, HJURP, HK2, HKDC1, HLF, HMBS, HMCN1, HMGCS1, HMGCS2, HMMR, HNF4A, HNF4G, HOMER2, HOOK1, HORMAD1, HOXA13, HOXA2, HOXA4, HOXA5, HOXB13, HOXB2, HOXB4, HOXC10, HOXC11, HOXC13, HOXC9, HOXD1, HPDL, HPGD, HPN, HS3ST1, HSD11B1, HSD11B2, HSD17B2, HSD17B6, HSPA12B, HSPA2, HSPB1, HSPB2, HSPB3, HSPB6, HSPB7, HSPB8, HTR2A, HTR2B, HTRA1, HTRA3, HVCN1, HYOU1, ICAM2, ID1, ID4, IDH1, IFI16, IFI27, IFI44L, IFIT2, IFNG, IGF1, IGF2BP2, IGF2BP3, IGFBP4, IGFBP5, IGFBP6, IGFBP7, IGSF9, IHH, IL10RA, IL15, IL17D, IL1R1, IL22RA1, IL2RB, IL33, IL3RA, IL6, IL6ST, IL7R, INMT, INPP5A, INSM1, IQGAP2, IQGAP3, IRF6, IRX5, ISL1, ISL2, ISLR, ISLR2, ISYNA1, ITGA1, ITGA11, ITGA5, ITGA7, ITGA9, ITGAM, ITGAV, ITGB1, ITGB2, ITGB3, ITGBL1, ITK, ITLN1, ITM2A, ITM2C, ITPKA, ITPKB, ITPR1, JAK2, JAM2, JAM3, JAZF1, JMJD4, JUP, KANK2, KATNAL1, KAZALD1, KBTBD11, KCNA5, KCNB1, KCND1, KCND2, KCNE2, KCNE3, KCNE4, KCNIP1, KCNJ8, KCNK3, KCNK5, KCNMA1, KCNMB1, KCNN3, KCNN4, KCNS3, KCTD10, KCTD12, KCTD15, KERA, KIAA1755, KIF11, KIF14, KIF15, KIF1A, KIF2C, KIF4A, KIFC1, KIT, KL, KLF12, KLF15, KLF4, KLF5, KLF8, KLF9, KLHL13, KLHL5, KLK1, KLK10, KLK11, KLK6, KLRG1, KLRG2, KRT10, KRT15, KRT18, KRT19, KRT20, KRT6A, KRT8, KRT80, KRTCAP3, LAIR1, LAMA2, LAMA3, LAMA4, LAMB2, LAPTM4B, LAPTM5, LATS2, LAYN, LBH, LBP, LCAT, LCN12, LCN2, LCN6, LDB2, LDOC1, LEAP2, LEF1, LEFTY1, LEPR, LGALS1, LGALS4, LGI2, LHFPL2, LHX6, LIFR, LIG1, LILRB3, LIMA1, LIMCH1, LIMS2, LINGO1, LIPC, LIPF, LIX1L, LMCD1, LMNB1, LMO1, LMO2, LMOD1, LONRF2, LOX, LOXL4, LPAR4, LPAR5, LPL, LPP, LRCH2, LRFN4, LRFN5, LRG1, LRIG1, LRP1, LRRC17, LRRC19, LRRC31, LRRC32, LRRC4C, LRRK2, LRRN1, LRRN3, LSAMP, LSP1, LSR, LTB, LTC4S, LTK, LUM, LXN, LY6H, LY86, LY96, LYL1, LYPLA2, LYVE1, LYZ, LZTS1, MAF, MAFB, MAGEA6, MAGEH1, MAL2, MALL, MAMDC2, MAMLD1, MAN1C1, MANEAL, MAOB, MAP1A, MAP1LC3C, MAP3K12, MAP3K3, MAP6, MAP7, MAPK10, MAPK13, MAPK8IP1, MAPRE3, MARK1, MARVELD2, MARVELD3, MCAM, MCM7, MCOLN3, MDFIC, MDGA1, MDK, MECP2, MEF2C, MEIS1, MEIS3, MELK, MEOX1, MEOX2, MEP1B, MEX3B, MFAP4, MFAP5, MFNG, MGLL, MGP, MIA, MID2, MKI67, MKX, MLF1, MLPH, MLXIPL, MME, MMP1, MMP10, MMP11, MMP12, MMP15, MMP2, MMP24, MMP3, MMP7, MMRN2, MN1, MND1, MNDA, MOCOS, MOCS1, MOGAT2, MOXD1, MPDZ, MPEG1, MPPED2, MRAS, MRC2, MRGPRF, MRPL12, MS4A6A, MS4A7, MSC, MSI1, MSLN, MSMB, MSN, MSR1, MSRB3, MST1, MT1E, MT1F, MT1G, MT1H, MTHFD2, MTTP, MUC13, MUC17, MUC5AC, MVK, MXRA7, MXRA8, MYB, MYCT1, MYEOV, MYH11, MYH14, MYL9, MYLIP, MYO10, MYO19, MYO1A, MYO5A, MYO6, MYO7A, MYO7B, MYO9A, MYOCD, MYOM1, MYOT, MYOZ3, NAALADL1, NAP1L3, NAP1L5, NAT2, NAV3, NBEA, NCALD, NCAM1, NCAM2, NCAPG, NCAPG2, NCKAP1L, NDFIP2, NDN, NDUFS4, NEIL3, NEK2, NEU1, NEXN, NFATC1, NFATC4, NFE2, NFIA, NFIB, NFIX, NGEF, NGF, NHERF1, NHERF4, NHSL3, NID2, NISCH, NKD2, NKG7, NKIRAS1, NLGN1, NLGN2, NLGN3, NLGN4X, NLRP2, NMB, NME5, NMU, NMUR1, NMUR2, NNAT, NNMT, NOSTRIN, NOTCH3, NOTUM, NOX1, NOX4, NPAS4, NPM2, NPR1, NPTX2, NPY, NQO1, NR0B2, NR1I2, NR2F1, NR2F2, NR4A2, NRCAM, NRG4, NRIP2, NRK, NRP1, NRTN, NRXN2, NTF3, NUAK1, NUDT11, NUF2, NUP210, NUP62CL, NUPR1, NUSAP1, NXN, NXPH3, OBSCN, OGDHL, OIP5, OLFM1, OLFM4, OLFML1, OLFML2A, OLFML2B, OLFML3, OMD, ONECUT2, OPLAH, OSBP2, OSBPL5, OSBPL7, OSR1, OSTM1, OTC, OTX1, OVOL1, OVOL2, OXCT1, OXT, P2RX1, P2RX7, P2RY12, P2RY13, PABPC5, PACSIN3, PAICS, PALLD, PALM, PAM, PAPLN, PAQR5, PAQR8, PARVA, PBK, PBX1, PBX3, PBXIP1, PCBP3, PCDH17, PCDH18, PCDH19, PCDH7, PCDHB12, PCDHB4, PCDHGB6, PCGF2, PCK1, PCK2, PCNA, PCOLCE, PCOLCE2, PCP4, PCSK1, PCSK1N, PCSK5, PCSK9, PCYT2, PDE1A, PDE1B, PDE2A, PDE3A, PDE4B, PDE4D, PDE7B, PDE8B, PDE9A, PDGFC, PDGFRB, PDGFRL, PDIA2, PDIA4, PDLIM3, PDLIM7, PDPN, PDSS1, PDZD2, PDZD4, PDZK1IP1, PDZRN4, PEA15, PEAR1, PECAM1, PEG3, PENK, PFKFB2, PGBD5, PGC, PGM5, PHACTR1, PHC1, PHF21A, PHGDH, PHKG1, PHLDA2, PHLDA3, PHLDB1, PHLDB2, PHYHD1, PI16, PI3, PID1, PIGR, PIK3C2G, PIK3CD, PIK3CG, PIK3IP1, PIP5K1B, PIP5K1C, PIPOX, PJA2, PKD2, PKIG, PKMYT1, PKNOX2, PKP3, PLA1A, PLA2G4C, PLA2G4F, PLAC8, PLAC9, PLAGL1, PLAGL2, PLAT, PLCD4, PLCG2, PLCH1, PLCL1, PLCXD3, PLEKHA4, PLEKHA6, PLEKHG4, PLEKHG6, PLEKHH1, PLEKHH2, PLEKHO1, PLEKHO2, PLK1, PLK4, PLLP, PLP1, PLSCR4, PLVAP, PLXDC2, PLXNC1, PMAIP1, PMP22, PNCK, PNMA1, PNMA3, PODN, POFUT1, POLE2, POLQ, PON1, PON3, POP4, POPDC2, PPAT, PPFIBP2, PPM1K, PPM1M, PPP1R12A, PPP1R12B, PPP1R12C, PPP1R16A, PPP1R1A, PPP1R1B, PPP1R3C, PPP1R9A, PPP2R3A, PPP3CB, PRAM1, PRAME, PRC1, PRDM8, PRELP, PRICKLE1, PRICKLE2, PRKCH, PRKD1, PRND, PRNP, PROM2, PROS1, PROX1, PRPH, PRR15, PRR19, PRRG2, PRRT2, PRRX1, PRSS12, PRSS2, PRSS22, PRSS23, PRSS3, PRSS8, PRUNE2, PSAT1, PSCA, PSD, PSMD3, PSMG3, PTBP2, PTCH1, PTCHD1, PTGER1, PTGER3, PTGFR, PTGFRN, PTGIS, PTGS1, PTH2R, PTHLH, PTK6, PTK7, PTN, PTPN13, PTPN22, PTPN3, PTPRC, PTPRF, PTPRH, PTPRM, PTPRU, PTPRZ1, PURA, PXDN, PYGL, QKI, QPRT, RAB11FIP4, RAB12, RAB17, RAB23, RAB25, RAB31, RAB32, RAB3B, RAB3C, RAB6B, RAB9B, RAD51, RAD51AP1, RAD54L, RAI14, RAI2, RAMP1, RAMP2, RAMP3, RAPGEFL1, RARRES2, RASA3, RASAL1, RASD1, RASD2, RASEF, RASGRP2, RASIP1, RASL11B, RASL12, RASSF2, RASSF7, RBM24, RBM43, RBMS3, RBP1, RBP4, RBP7, RBPMS2, RCAN1, RCAN2, RCBTB2, RCC1, RCN3, RCOR2, RCSD1, RDH12, RDX, RECK, RECQL4, REEP1, REEP2, REEP6, REG1A, REG1B, REG4, REM1, RERG, RFC2, RFTN1, RFTN2, RGL1, RGMA, RGMB, RGN, RGS1, RGS11, RGS18, RGS2, RGS4, RGS5, RGS7BP, RHBDL2, RHOB, RHOD, RHOJ, RHOQ, RHPN2, RIC3, RILPL1, RIPK4, RNASE4, RNASE6, RNF144B, RNF150, RNF183, RNF186, RNF217, RNF43, ROR1, ROR2, RPL22L1, RPL39L, RPP25, RPRM, RPS6KA1, RPS6KA2, RRAD, RRAS, RRM2, RSPH1, RSPO1, RSPO2, RSPO3, RTKN, RTN1, RUNDC3A, RUNDC3B, RUSC2, RYR2, RYR3, S100A14, S100A16, S100A2, S100A9, S100P, SACK1A, SACK1B, SACK1D, SACK1E, SACK1F, SACK1H, SALL4, SAMD11, SAMD4A, SAMD9, SAMD9L, SAMSN1, SASH1, SATB1, SCARA3, SCARB1, SCARF2, SCG2, SCG5, SCGB2A1, SCGB3A1, SCGN, SCIN, SCN2A, SCN2B, SCNN1A, SCRG1, SCTR, SCUBE2, SDC2, SEC14L4, SELE, SELENBP1, SELL, SEMA3A, SEMA3C, SEMA3E, SEMA3G, SEMA4G, SEMA6A, SEMA6C, SEMG1, SERINC1, SERP2, SERPINA5, SERPINB7, SERPINE1, SERPINE2, SERPINF1, SERPINF2, SERPING1, SERTAD4, SESN3, SETBP1, SFMBT2, SFN, SFRP1, SFRP2, SFRP4, SFRP5, SFXN1, SGCA, SGCE, SGIP1, SH2D1A, SH3BGR, SH3BGRL, SH3BGRL2, SH3PXD2A, SH3PXD2B, SHANK3, SHC2, SHC4, SHD, SHE, SHISA2, SHISA3, SHROOM2, SHROOM4, SI, SIGLEC8, SKP2, SLA, SLBP, SLC12A2, SLC16A4, SLC16A5, SLC16A9, SLC19A3, SLC1A1, SLC1A3, SLC1A5, SLC1A7, SLC22A17, SLC24A3, SLC25A10, SLC25A12, SLC25A15, SLC25A22, SLC25A27, SLC25A34, SLC25A39, SLC25A4, SLC25A46, SLC26A3, SLC26A9, SLC27A2, SLC28A2, SLC29A2, SLC29A4, SLC2A1, SLC2A3, SLC33A2, SLC35F1, SLC35H1, SLC37A1, SLC37A4, SLC38A11, SLC3A1, SLC41A2, SLC44A3, SLC44A4, SLC45A3, SLC46A3, SLC4A11, SLC4A4, SLC5A1, SLC5A6, SLC6A14, SLC6A20, SLC7A11, SLC7A4, SLC8A2, SLC9A1, SLC9A2, SLC9A9, SLCO1B3, SLCO2A1, SLCO2B1, SLCO4A1, SLFN11, SLIT2, SLIT3, SLMAP, SLPI, SMAD9, SMC2, SMO, SMOC2, SMOX, SMPD3, SMPDL3B, SMTN, SMYD1, SNAI2, SNAP25, SNAP91, SNCA, SNCAIP, SNCG, SNPH, SNRPN, SNTB1, SOBP, SOCS2, SOD3, SORBS1, SORCS2, SORD, SOSTDC1, SOX15, SOX17, SOX18, SOX2, SOX21, SOX7, SOX8, SOX9, SP6, SPAG5, SPARC, SPARCL1, SPDEF, SPESP1, SPIB, SPINK1, SPINK4, SPINK5, SPINT1, SPINT2, SPIRE1, SPOCK1, SPOCK2, SPON1, SPR, SPRR1A, SPRY1, SPTBN2, SQLE, SRD5A1, SRGN, SRL, SRPX, SRPX2, SSBP2, SSPN, SST, SSTR1, SSTR2, ST14, ST3GAL3, ST3GAL4, ST6GALNAC1, ST6GALNAC5, ST6GALNAC6, ST8SIA1, STAP2, STARD10, STARD13, STARD3, STARD8, STAT5B, STEAP2, STEAP4, STIL, STK31, STK32B, STMN2, STOM, STON1, STOX2, STRA6, STX11, STX19, STX1A, STX3, STYK1, SULF1, SULT1A1, SULT1B1, SULT1C2, SUSD2, SUSD5, SVEP1, SVIL, SYDE1, SYT11, SYT17, SYTL2, TACC1, TACC3, TACR2, TAP1, TBC1D10C, TBC1D19, TBC1D9, TBCEL, TBX2, TCEA3, TCEAL1, TCEAL2, TCEAL3, TCEAL4, TCEAL7, TCF21, TCF4, TCF7L1, TCL1A, TCN1, TCP11L1, TEF, TEK, TEKT2, TF, TFAP2C, TFCP2L1, TFF1, TFF2, TFF3, TFPI2, TFRC, TGFB1I1, TGFB3, TGFBI, TGFBR1, TGFBR2, TGFBR3, THBD, THBS1, THBS2, THBS3, THBS4, THSD4, THSD7A, THSD7B, THY1, TIE1, TIMELESS, TIMP1, TIMP3, TINAG, TIPE3, TJP3, TK1, TKTL1, TLCD1, TLL1, TLN1, TLR1, TLR3, TLR4, TLR5, TLR7, TM4SF20, TM4SF4, TM6SF1, TM6SF2, TM7SF2, TMC4, TMEM100, TMEM108, TMEM119, TMEM125, TMEM130, TMEM139, TMEM141, TMEM145, TMEM176A, TMEM184A, TMEM198, TMEM43, TMEM45A, TMEM45B, TMEM47, TMEM52, TMEM54, TMEM61, TMEM63B, TMEM71, TMEM88, TMEM9, TMEM91, TMEM92, TMEM97, TMOD1, TMPO, TMPRSS2, TMPRSS3, TMPRSS4, TMT1B, TNC, TNFAIP6, TNFRSF11B, TNFRSF19, TNFRSF25, TNFSF10, TNFSF13B, TNFSF14, TNFSF8, TNFSF9, TNN, TNNC1, TNNC2, TNNI3, TNS1, TNS4, TOMM34, TOMM40, TOP2A, TOR1AIP1, TOX3, TP53I13, TP53INP2, TPI1, TPM1, TPM2, TPST1, TPX2, TRAF3IP3, TRAT1, TRIM15, TRIM22, TRIM23, TRIM31, TRIP13, TRO, TROAP, TRPC1, TRPS1, TSEN54, TSHZ1, TSHZ2, TSHZ3, TSPAN1, TSPAN13, TSPAN18, TSPAN2, TSPAN4, TSPAN8, TSPAN9, TSPYL2, TSPYL5, TST, TTC14, TTC23, TTK, TTLL11, TTLL6, TTLL7, TTYH1, TTYH2, TUB, TUBA1A, TUBAL3, TUBB2B, TUBB6, TUBG2, TWIST1, TWIST2, TWSG1, TXNIP, TYMS, TYROBP, UBE2C, UBE2E2, UBE2Q2, UCHL1, UGT1A1, UGT1A6, UGT2A3, UGT2B17, UGT8, UHRF1, ULK2, UNC5CL, UNC93A, USH1C, UST, UTRN, VAMP1, VAMP2, VAMP5, VANGL2, VASH1, VASN, VAX2, VCAM1, VCAN, VEGFB, VEGFC, VGLL1, VGLL3, VIL1, VILL, VIM, VIP, VIPR1, VIPR2, VNN1, VSIG1, VSIG2, VSIG4, VSNL1, VSTM2L, VWCE, VWF, WAS, WFDC1, WFDC2, WIPF1, WNT11, WTIP, WWC3, WWTR1, XDH, XK, XPNPEP2, YBX2, YDJC, YPEL4, YPEL5, YRDC, ZBTB20, ZBTB4, ZBTB47, ZCCHC3, ZCWPW2, ZDHHC12, ZDHHC23, ZEB2, ZFHX3, ZFHX4, ZFP2, ZFP28, ZFP36L1, ZFPM2, ZG16, ZIK1, ZNF114, ZNF134, ZNF135, ZNF154, ZNF165, ZNF25, ZNF256, ZNF331, ZNF358, ZNF362, ZNF385D, ZNF415, ZNF439, ZNF444, ZNF467, ZNF471, ZNF518B, ZNF521, ZNF529, ZNF532, ZNF540, ZNF626, ZNF649, ZNF662, ZNF667, ZNF671, ZNF750, ZNF827, ZSCAN18, ZWINT, ZYX

Column: DataSheet_2.xlsx-S10_prognostic_coefficients-Table_S10_List_of_risk_score_genes_and_their_coefficients
Caption: 1A , and the clinical characteristics of patients from different cohorts are listed in **Table S1**  Click here for additional data file
Genes (10): ACOX3, AK1, APOD, BST1, CACNA1H, CDA, GSTP1, KCTD6, PDE6D, STARD5
